Source: Rummagene, which extracts columns of genes from supplementary tables. Genes are given as human symbols even where the study used another organism, and not in the table's order.

Genes (1316): A2M ABCF1 ABL1 ABR ACE2 ACIN1 ACKR1 ACOD1 ACP5 ACTN4 ACVR1 ACVR1B ACVR2A ADA ADAM8 ADAMTS12 ADAMTS13 ADAR ADCYAP1 ADGRE2 ADGRG3 ADIPOQ ADORA1 ADORA2A ADORA2B ADORA3 ADRA2A ADRB2 AFAP1L2 AGER AGT AGTR1 AGTR2 AHCY AHSG AICDA AIF1 AIM2 AIMP1 AKT1 ALAS2 ALK ALOX15 ALOX5 ALOX5AP AMH ANO6 ANXA1 ANXA11 AOAH AOC3 AOX1 APCS APLN APOA1 APOA2 APOA4 APOBEC1 APOBEC3F APOBEC3G APOC3 APOD APOE APOL2 APOL3 AQP4 AQP9 AR ARHGDIB ARHGEF2 ASH1L ASS1 ASZ1 ATG5 ATP6V0A2 ATRN AVPR2 AXL AZI2 AZU1 B2M B4GALT1 BCAR1 BCL10 BCL2 BCL3 BCL6 BCR BDKRB1 BDKRB2 BECN1 BIRC2 BIRC3 BLNK BMP2 BMP6 BMP7 BMPR1B BNIP3 BNIP3L BRD4 BST1 BST2 BTK BTN3A1 BTN3A2 BTRC C1QBP C1QTNF12 C1QTNF3 C2 C3 C3AR1 C4A C4B C4BPA C4BPB C5 C5AR1 C5AR2 C6 C7 C8A C8B C8G C9 CACTIN CADM1 CALCA CALCOCO2 CALCRL CAMK1D CAMK2A CAMK2B CAMK2D CAMK2G CAMK4 CAMP CAPN3 CARD10 CARD11 CARD14 CARD18 CARMIL2 CARTPT CASP1 CASP12 CASP4 CASP5 CAT CCDC22 CCL1 CCL11 CCL13 CCL14 CCL15 CCL16 CCL17 CCL18 CCL19 CCL2 CCL20 CCL21 CCL22 CCL23 CCL24 CCL25 CCL26 CCL27 CCL3 CCL3L1 CCL3L3 CCL4 CCL4L2 CCL5 CCL7 CCL8 CCR1 CCR2 CCR3 CCR4 CCR5 CCR6 CCR7 CCR8 CCR9 CCRL2 CD14 CD163 CD164 CD180 CD1D CD2 CD22 CD24 CD244 CD247 CD27 CD274 CD276 CD28 CD34 CD3D CD3E CD4 CD40 CD40LG CD44 CD46 CD47 CD55 CD58 CD59 CD5L CD6 CD7 CD74 CD79A CD79B CD83 CD86 CD96 CDC34 CDC37 CDC42 CDK19 CDK6 CDO1 CEACAM8 CEBPB CEBPG CELA1 CFB CFH CFHR1 CFI CFLAR CFP CGAS CHI3L1 CHIA CHID1 CHRNA7 CHST1 CHST2 CHST4 CHUK CIB1 CIITA CITED1 CKLF CLEC7A CLOCK CLU CMA1 CMKLR1 CNIH1 CNR1 CNR2 CNTF CNTFR COLEC12 COPS8 CPNE1 CR1 CRCP CREB3L3 CREBBP CRH CRHBP CRHR1 CRHR2 CRIPTO CRP CRTAM CSF1 CSF1R CSF2 CSF2RB CSF3 CST7 CTF1 CTH CTLA4 CTNNB1 CTNNBIP1 CTSC CTSE CTSG CTSS CTSW CUEDC2 CUL1 CX3CL1 CX3CR1 CXCL1 CXCL10 CXCL11 CXCL12 CXCL13 CXCL16 CXCL2 CXCL3 CXCL5 CXCL6 CXCL8 CXCL9 CXCR1 CXCR2 CXCR3 CXCR4 CXCR6 CYBA CYBB CYLD CYP19A1 CYP26B1 CYP27B1 CYP4F11 DAB2IP DAPK1 DAPK3 DCSTAMP DDRGK1 DDX4 DEFA1 DEFB1 DEFB103A DEFB118 DEFB127 DEFB4A DGCR8 DICER1 DLG1 DMBT1 DNAJA3 DOCK2 DPP4 DPP8 DROSHA DTX4 DUOXA1 DUOXA2 DUSP10 DYRK3 EBI3 ECM1 EDA EDA2R EDAR EDN1 EDNRA EDNRB EGR1 EIF2AK1 EIF2AK2 ELANE ELF3 ELF4 ELP1 ENTPD2 EOMES EP300 EPHX2 EPO EPOR EPRS1 ERAP1 ERAP2 ERC1 EREG ETS1 EXD1 EZR F11R F12 F2 F2R F2RL1 F3 F8 FABP4 FADD FAF1 FAS FBXW11 FCAR FCER1A FCER1G FCGR1A FCGR2B FCGR3A FCGR3B FCGRT FCN1 FCN2 FEM1A FER FFAR2 FFAR3 FFAR4 FGA FKBP6 FLOT1 FN1 FOLR2 FOS FOXF1 FOXO3 FOXP1 FOXP3 FPR2 FTH1 FYB1 FYN FZD5 G3BP2 GAL GAPDH GAS6 GATA3 GBA1 GBP1 GBP2 GBP5 GBP6 GCH1 GEM GFRA1 GFRA2 GGT1 GGT5 GH1 GHR GHRL GHSR GJA1 GLMN GPER1 GPI GPR183 GPR65 GPR68 GPRC5B GPSM3 GPX1 GREM1 GSDMD GSTP1 GTPBP1 GTSF1 GZMA GZMB H2BC1 HAMP HAVCR2 HCK HCLS1 HDAC4 HDAC5 HDAC7 HDAC9 HELLS HENMT1 HERC5 HFE HGF HIF1A HLA-A HLA-B HLA-C HLA-DPA1 HLA-DPB1 HLA-DQA1 HLA-DQA2 HLA-DQB1 HLA-DQB2 HLA-DRA HLA-DRB1 HLA-DRB3 HLA-DRB4 HLA-DRB5 HLA-E HLA-F HLA-G HMGB1 HMGB2 HMOX1 HNRNPA0 HNRNPK HNRNPL HP HPX HRAS HRH1 HRH2 HRH4 HSP90AA1 HSP90AB1 HSPA1A HSPA1B HSPD1 HTRA2 HYAL1 HYAL2 HYAL3 ICAM1 ICOSLG IDO1 IFI16 IFI27 IFI30 IFI35 IFI6 IFIH1 IFIT1 IFIT2 IFIT3 IFITM1 IFITM2 IFITM3 IFNA1 IFNA10 IFNA13 IFNA14 IFNA16 IFNA17 IFNA2 IFNA21 IFNA4 IFNA5 IFNA6 IFNA7 IFNA8 IFNAR1 IFNAR2 IFNB1 IFNE IFNG IFNGR1 IFNGR2 IFNK IFNL1 IFNLR1 IFNW1 IFT54 IGFBP4 IGSF6 IK IKBKB IKBKE IKBKG IL10 IL10RA IL10RB IL12A IL12B IL12RB1 IL12RB2 IL13 IL13RA2 IL15 IL15RA IL16 IL17A IL17B IL17C IL17D IL17F IL17RA IL17RB IL17RC IL17RE IL18 IL18BP IL18R1 IL18RAP IL19 IL1A IL1B IL1R1 IL1R2 IL1RAP IL1RN IL2 IL20 IL20RB IL21 IL22 IL22RA1 IL22RA2 IL23A IL23R IL24 IL25 IL26 IL27 IL27RA IL2RA IL2RB IL2RG IL3 IL31RA IL32 IL33 IL33R IL34 IL36A IL36B IL36G IL36R IL36RN IL37 IL3RA IL4 IL4R IL5 IL5RA IL6 IL6R IL6ST IL7 IL7R IL9 IL9R INHA INHBA INS IP6K2 IRAG2 IRAK1 IRAK2 IRAK3 IRF1 IRF2 IRF3 IRF4 IRF5 IRF6 IRF7 IRF8 IRF9 IRGM ISG15 ISG20 ISL1 ITCH ITGA2 ITGAL ITGB2 ITGB6 ITIH4 ITK JAG2 JAK1 JAK2 JAM3 KAT6A KAT8 KDM6B KIR2DL1 KIR2DL3 KIRREL3 KIT KLF4 KLHL20 KLKB1 KLRC4-KLRK1 KLRG1 KLRK1 KMT2A KNG1 KRAS KRT1 KRT16 KYNU LAMP3 LAT LAT2 LAX1 LBP LCK LCP2 LDB1 LEP LGALS9 LIAS LIFR LIG1 LIG3 LILRB1 LILRB2 LIPA LITAF LPL LRRFIP1 LSM14A LST1 LTA LTA4H LTB4R LTB4R2 LTBR LTF LXN LY75 LY86 LY96 LYN LYZ MADCAM1 MAEL MAFB MAL MALT1 MAP2K3 MAP3K13 MAP3K14 MAP3K7 MAP4K1 MAP4K2 MAPK13 MAPK14 MAPK7 MAPKAPK2 MARF1 MAS1 MASP1 MAVS MBL2 MBP MED1 MEFV MEP1B METRNL MGLL MIA3 MID1 MID2 MIF MLF1 MMP25 MMP26 MMP9 MNX1 MOV10 MOV10L1 MR1 MRC1 MRE11 MRGPRX1 MS4A1 MS4A2 MT2A MTA1 MTDH MTNR1A MTPN MUL1 MVK MX1 MX2 MYD88 MYH9 MYLK3 NAIP NCAM1 NCF4 NCK1 NCK2 NCOA6 NCR1 NCR3 NDFIP1 NDST1 NDUFA13 NFAM1 NFATC3 NFATC4 NFE2L1 NFE2L2 NFIL3 NFKB1 NFKB2 NFKBIA NFKBIB NFKBID NFKBIZ NFRKB NFX1 NGFR NHEJ1 NLRC3 NLRC4 NLRC5 NLRP1 NLRP12 NLRP2 NLRP3 NLRP4 NLRP6 NLRX1 NMI NOD1 NOD2 NOL3 NOS2 NOTCH1 NOTCH2 NOTCH4 NOX1 NOX4 NPFF NPM1 NPY5R NR1D2 NR1H2 NR1H3 NR1H4 NRROS NT5E NTRK1 NTRK2 NUB1 NUPR1 OAS1 OAS2 OAS3 OASL ODAM OGG1 OLR1 OPRD1 OPRK1 OPRM1 ORM1 ORM2 OSM OSMR OTUD5 OTUD7A OTULIN P2RX1 P2RX7 PABPC1 PARK7 PARP4 PARP9 PAX5 PBK PCBP2 PDCD1 PDCD1LG2 PDE2A PDE4B PDE4D PER1 PF4 PF4V1 PGLYRP1 PGLYRP2 PGLYRP3 PHB1 PHB2 PIAS1 PIDD1 PIK3AP1 PIK3CD PIK3CG PIN1 PIWIL1 PIWIL2 PIWIL4 PLA2G1B PLA2G2A PLA2G2D PLA2G2E PLA2G4A PLA2G4B PLA2G4C PLA2G7 PLAA PLCG2 PLD6 PLGRKT PLP1 PLSCR1 PML PNMA1 PNPT1 POLB POLR1C POLR1D POLR2E POLR2F POLR2H POLR2K POLR2L POLR3A POLR3B POLR3C POLR3D POLR3E POLR3F POLR3G POLR3GL POLR3H POLR3K POU2AF1 POU2F2 PPARA PPARD PPARG PPBP PPM1A PPM1B PPP4C PRCP PRDX1 PRDX3 PRDX5 PRELID1 PREX1 PRG3 PRKCB PRKCD PRKCH PRKCI PRKCQ PRKCZ PRKD1 PRKD2 PRKDC PRKRA PRL PRNP PROC PROK2 PROS1 PSMA1 PSMA2 PSMA3 PSMA4 PSMA5 PSMA6 PSMA7 PSMA8 PSMB1 PSMB10 PSMB11 PSMB2 PSMB3 PSMB4 PSMB5 PSMB6 PSMB7 PSMB8 PSMB9 PSMC1 PSMC2 PSMC3 PSMC4 PSMC5 PSMC6 PSMD1 PSMD10 PSMD11 PSMD12 PSMD13 PSMD14 PSMD2 PSMD3 PSMD4 PSMD5 PSMD6 PSMD7 PSMD8 PSMD9 PSME1 PSME2 PSME3 PSME4 PSMF1 PSTPIP1 PTAFR PTGDR PTGDR2 PTGER3 PTGER4 PTGES PTGIS PTGS1 PTGS2 PTPN1 PTPN11 PTPN2 PTPN22 PTPN6 PTPRC PTX3 PXK PYCARD PYDC1 PYDC2 RAB3D RAB7B RABGEF1 RAC1 RAG1 RARA RARRES2 RASGRP1 RASGRP4 RASSF2 RBCK1 RBPJ RC3H1 RC3H2 REG3A REG3G REL RELA RELB RELT RFX1 RGS1 RHBDD3 RHEBL1 RHOA RICTOR RIPK1 RIPK2 RIPK3 RIPK4 RNASEL RNF135 RNF216 RNF25 RNF31 RORA RPL13A RPS19 RPS27A RPS3 RPS6KA4 RPS6KA5 RSAD2 RUNX1 RXRA S100A12 S100A8 S100A9 S1PR3 S1PR4 SAA1 SAA2 SAA4 SAMHD1 SART1 SASH1 SASH3 SBNO2 SCG2 SCGB1A1 SCIN SCN9A SCUBE1 SDC1 SDCBP SEC61A1 SECTM1 SEH1L SELE SELENOS SELP SEMA3C SEMA4D SEMA7A SERPINA1 SERPINA3 SERPINC1 SERPINE1 SERPINF1 SERPINF2 SERPING1 SETD6 SFTPD SHARPIN SHFL SHMT2 SHPK SIGIRR SIGLEC1 SIRPG SIT1 SKAP1 SKP1 SLA2 SLAMF1 SLAMF6 SLC11A1 SLC26A6 SLC30A8 SLC7A2 SLIT2 SMAD1 SMAD3 SMPDL3B SNAP23 SNCA SNRK SNX4 SNX6 SOCS1 SOCS3 SOCS5 SOD1 SP100 SP2 SPACA3 SPHK1 SPI1 SPINK5 SPN SPP1 SQSTM1 ST6GAL1 STAB1 STAR STAT1 STAT2 STAT3 STAT5B STAT6 STING1 STK39 SUMO1 SUSD4 SYK SYNCRIP TAB1 TAB2 TAB3 TAC1 TAC4 TACR1 TAPBP TARBP2 TAX1BP1 TBC1D23 TBK1 TBX1 TBXA2R TCF12 TCF7 TCIM TDRD1 TDRD12 TDRD5 TDRD9 TDRKH TEK TENM1 TERF2IP TEX19 TFRC TGFB1 TGFB2 THBS1 THEMIS2 THY1 TICAM1 TICAM2 TIPE2 TIRAP TLR1 TLR10 TLR2 TLR3 TLR4 TLR5 TLR6 TLR7 TLR8 TLR9 TNF TNFAIP1 TNFAIP3 TNFAIP6 TNFRSF10A TNFRSF10B TNFRSF10C TNFRSF10D TNFRSF11A TNFRSF11B TNFRSF13C TNFRSF14 TNFRSF18 TNFRSF1A TNFRSF1B TNFRSF21 TNFRSF25 TNFRSF4 TNFRSF6B TNFRSF8 TNFRSF9 TNFSF11 TNFSF13 TNFSF14 TNFSF15 TNFSF18 TNFSF4 TNFSF9 TNIP1 TNIP2 TNIP3 TOLLIP TPD52 TPR TPST1 TRADD TRAF1 TRAF2 TRAF3 TRAF4 TRAF5 TRAF6 TRAIP TRAPPC9 TRAT1 TREM1 TREM2 TREX1 TRIL TRIM13 TRIM14 TRIM15 TRIM21 TRIM22 TRIM25 TRIM26 TRIM27 TRIM31 TRIM32 TRIM34 TRIM37 TRIM38 TRIM40 TRIM5 TRIM52 TRIM56 TRIM6 TRIM62 TRIM68 TRIM8 TRIP6 TRPV4 TSPAN2 TSPAN6 TUSC2 TXK TYK2 TYRO3 UACA UBA3 UBA52 UBA7 UBB UBC UBD UBE2G2 UBE2K UBE2L6 UBE2M UBE2N UBE2V1 UCN UGT1A1 UNC13D USP18 VAMP2 VAMP3 VAMP7 VAMP8 VCAM1 VIPR1 VNN1 VPS45 VTCN1 VTN WAS WFDC1 WNT5A XAF1 XBP1 XCL1 XCL2 XCR1 XIAP XRCC5 XRCC6 YTHDF2 ZAP70 ZBP1 ZBTB16 ZBTB20 ZC3H12A ZC3HAV1 ZEB1 ZFP91 ZFPM1 ZNF268 ZNF580 ZNF675 ZP3 ZYX
Column: 41598_2017_7356_MOESM4_ESM.csv--Unnamed_1
Caption: can be regulated both transcriptionally and post-transcriptionally. Epigenetic modifications secondary to alterations in ATRX, P5**3**  Supplemental table 3

Genes (200): ACVR2A ADORA3 ADRA2A ADRB2 ALOX5AP ANO6 ANXA1 ATP6V0A2 BCR BIRC2 BLNK BMP6 BNIP3L C1QBP C3AR1 C4A C4B C5 CALCRL CAMK1D CASP1 CASP4 CCR1 CCR5 CCR6 CD14 CD180 CD2 CD34 CD4 CD46 CD47 CD59 CD86 CD96 CDC42 CDK19 CDK6 CELA1 CFP CHID1 CHUK CKLF CR1 CRHBP CRTAM CSF1 CSF1R CTSC CTSG CTSS CXCL6 CYP26B1 DEFB1 DPP8 EDNRB ELANE ELP1 EPHX2 EREG ETS1 F11R F12 F2R F2RL1 FAS FCER1A FCER1G FCGRT FYB1 GATA3 GEM GPR183 GPR65 GTPBP1 HAMP HAVCR2 HCK HDAC5 HDAC7 HGF HMGB1 HMOX1 HNRNPA0 HNRNPK HRH2 HYAL2 HYAL3 IFITM3 IL10RB IL16 IL1B IL1RAP IL1RN IL24 IL2RG IL6ST IRF8 ITCH ITGAL ITGB2 JAK2 KAT6A KDM6B LAT LDB1 LGALS9 LIPA LST1 LTBR LXN LY86 LY96 MAL MAP4K2 MAPK7 MBP METRNL MGLL MIA3 MR1 MS4A2 MYD88 NCK1 NDFIP1 NFAM1 NFKB2 NLRP1 NMI NR1H3 OSM PARP4 PER1 PF4 PIK3AP1 PIK3CD PIK3CG PLA2G4A PLAA PPARD PRKCD PRKD1 PROS1 PSMA6 PSTPIP1 PTGS1 PTPRC PXK RAG1 RASGRP1 RELA RELT RHBDD3 RICTOR S100A9 SART1 SEH1L SELP SEMA7A SERPINA1 SERPING1 SHARPIN SKAP1 SMPDL3B SOCS3 SOCS5 SOD1 SP100 SPHK1 SPN ST6GAL1 STAT5B TBC1D23 TBK1 TCF12 TCF7 TEK TLR2 TLR4 TLR6 TMIGD3 TNFRSF10A TNFRSF1B TNFSF4 TNIP1 TNIP2 TOLLIP TRAF2 TREM1 UBE2N UNC13D VAMP8 VNN1 VPS45 WAS YTHDF2 ZBTB16 ZNF675 ZP3 ZYX
Column: 41598_2017_7356_MOESM6_ESM.csv--LSC_vs_BLAST_DE_Immune
Caption: (GO)-interferon signalling pathways than Blasts (Fig. 2a). When immune-related pathways (with a set of 33**5**)  Supplemental table 5

Genes (205): ACVR2A ADORA3 ADRA2A ADRB2 AIF1 ALOX5AP ANO6 ANXA1 ATP6V0A2 BCR BIRC2 BLNK BMP6 BNIP3L C1QBP C3AR1 C4A C4B C5 CALCRL CAMK1D CASP1 CASP4 CCL16 CCR1 CCR5 CCR6 CD14 CD180 CD2 CD34 CD4 CD46 CD47 CD59 CD86 CD96 CDC42 CDK19 CDK6 CELA1 CFP CHID1 CHUK CKLF CR1 CRHBP CRTAM CSF1 CSF1R CTSC CTSG CTSS CXCL6 CYP26B1 DEFB1 DPP8 EDNRB ELANE ELP1 EPHX2 EREG ETS1 F11R F12 F2R F2RL1 FAS FCER1A FCER1G FCGRT FYB1 GATA3 GEM GPR183 GPR65 GTPBP1 HAMP HAVCR2 HCK HDAC5 HDAC7 HGF HMGB1 HMOX1 HNRNPA0 HNRNPK HRH2 HYAL2 HYAL3 IFITM3 IL10RB IL16 IL1B IL1RAP IL1RN IL24 IL2RG IL6ST IRF8 ITCH ITGAL ITGB2 JAK2 KAT6A KDM6B LAT LDB1 LGALS9 LIPA LST1 LTBR LXN LY86 LY96 MAL MAP4K2 MAPK7 MBP METRNL MGLL MIA3 MR1 MS4A2 MYD88 NAIP NCF4 NCK1 NDFIP1 NFAM1 NFKB2 NLRP1 NMI NR1H3 OSM PARP4 PER1 PF4 PIK3AP1 PIK3CD PIK3CG PLA2G4A PLAA PPARD PRKCD PRKD1 PROS1 PSMA6 PSTPIP1 PTGS1 PTPRC PXK RAG1 RASGRP1 RELA RELT RHBDD3 RICTOR S100A9 SART1 SBNO2 SEH1L SELP SEMA7A SERPINA1 SERPING1 SHARPIN SKAP1 SMPDL3B SOCS3 SOCS5 SOD1 SP100 SPHK1 SPN ST6GAL1 STAT5B TBC1D23 TBK1 TCF12 TCF7 TEK TLR2 TLR4 TLR6 TMIGD3 TNFRSF10A TNFRSF1B TNFSF4 TNIP1 TNIP2 TOLLIP TRAF2 TREM1 UBE2N UNC13D VAMP8 VNN1 VPS45 WAS YTHDF2 ZBTB16 ZNF675 ZP3 ZYX
Column: 41598_2017_7356_MOESM6_ESM.csv--Unnamed_5
Caption: (GO)-interferon signalling pathways than Blasts (Fig. 2a). When immune-related pathways (with a set of 33**5**)  Supplemental table 5

Paper: PMC5539300
